Paper: PMC9846229
Gene lists read by software from the paper's tables and supplementary files (Rummagene). Names were converted to human gene symbols, whatever the organism studied; row order is not kept.

Column: Table_1.docx-0-
Caption: mAbs used in flow cytometry for the detection of surface markers are described in **Supplementary Table 1**  Click here for additional data file
Genes (12): B3GAT1, CD14, CD19, CD4, CD69, CD8A, KIR2DS1, KLRC2, NCAM1, NCR2, PDCD1, SELL
